Gene lists read by software from the paper's tables and supplementary files (Rummagene). Names were converted to human gene symbols, whatever the organism studied; row order is not kept.

Genes (22): ACVR1B, ADIPOQ, BMP1, C2, C3, C5AR1, CD3D, CD79A, CXCL10, F2, HAMP, HLA-A, IFNA10, IFNAR2, IL10RA, IL11, IL4R, MX1, PTPRC, STAT1, TNFRSF10B, TNFRSF11B
Column: Table_1.xlsx-Sheet1-AZGP1
Caption: molecular signature database. The detailed lists of the gene sets are shown in the **Supplementary Table 1**  Click here for additional data file

Genes (21): ACVR1C, ADM, BMP10, C1S, C5, CCL2, CCR1, CD3E, CD79B, HLA-B, IFNA13, IFNGR1, IL10RB, IL12A, IL12B, IL6ST, ISG15, PI3, PROC, TNFRSF10C, TNFSF10
Column: Table_1.xlsx-Sheet1-B2M
Caption: molecular signature database. The detailed lists of the gene sets are shown in the **Supplementary Table 1**  Click here for additional data file

Genes (21): ACVR2A, ADM2, BMP15, C1S, CAMP, CCL5, CCR10, CD3G, CFB, HLA-C, IFIT1, IFNA14, IFNGR2, IL11RA, IL12B, LYN, OAS1, STAT1, TGFB1, TNFRSF10D, TNFSF11
Column: Table_1.xlsx-Sheet1-CALR
Caption: molecular signature database. The detailed lists of the gene sets are shown in the **Supplementary Table 1**  Click here for additional data file

Genes (21): ACVR2B, AGRP, BMP2, C1R, CCL1, CCR3, CD247, FPR1, HLA-E, IFIT3, IFNA16, IL12A, IL12RB1, IL13, IL1R1, MMP14, MX1, PPBP, SYK, TNFRSF11A, TNFSF12
Column: Table_1.xlsx-Sheet1-CANX
Caption: molecular signature database. The detailed lists of the gene sets are shown in the **Supplementary Table 1**  Click here for additional data file

Genes (21): ACVRL1, AGT, BMP3, BTK, CCL11, CCL20, CCR4, CD3E, CD4, CSF2RB, F10, HLA-G, IFI44, IFIT3, IFNA17, IL12RB2, IL15, REG3G, SERPINE1, TNFRSF12A, TNFSF13
Column: Table_1.xlsx-Sheet1-CD1A
Caption: molecular signature database. The detailed lists of the gene sets are shown in the **Supplementary Table 1**  Click here for additional data file

Genes (21): ADCYAP1R1, AMBN, AMHR2, BLNK, BMP4, CCL13, CCR5, CD3D, CD8A, CXCL14, IFI35, IFNA2, IL13RA1, IL16, IL1A, KIR3DL1, MMP14, PLG, SOCS3, TNFRSF13B, TNFSF13B
Column: Table_1.xlsx-Sheet1-CD1B
Caption: molecular signature database. The detailed lists of the gene sets are shown in the **Supplementary Table 1**  Click here for additional data file

Genes (21): ADIPOR1, AMELX, BMP5, BMPR1A, C1R, CCL14, CCR6, CD28, CD8B, CXCL16, CXCL8, IFNA21, IL13RA2, IL17A, IRF7, KIR3DL2, SERPING1, STAT3, TNFRSF13C, TNFSF14, VAV3
Column: Table_1.xlsx-Sheet1-CD1C
Caption: molecular signature database. The detailed lists of the gene sets are shown in the **Supplementary Table 1**  Click here for additional data file

Genes (22): ADIPOR2, AMH, BMP6, BMPR1B, CCL15, CCL7, CCR7, CTSL, IFIT2, IFNA4, IL15RA, IL17B, KIR2DL1, LYN, OSMR, PTPRC, RSAD2, SERPINE1, SLPI, TNFRSF14, TNFSF15, VAV1
Column: Table_1.xlsx-Sheet1-CD1D
Caption: molecular signature database. The detailed lists of the gene sets are shown in the **Supplementary Table 1**  Click here for additional data file

Genes (22): ADRB1, ANGPTL5, BMP7, BMPR2, CCL16, CCL22, CCR8, CXCL10, F5, HCLS1, IFI44L, IFNA5, IL17C, IL17RA, IL2RG, KIR2DL3, LCK, OAS2, SERPING1, TNFRSF17, TNFSF18, VAV2
Column: Table_1.xlsx-Sheet1-CD1E
Caption: molecular signature database. The detailed lists of the gene sets are shown in the **Supplementary Table 1**  Click here for additional data file

Genes (22): ADRB2, ANGPTL7, BMP8A, C2, CCL17, CCR9, CXCL11, CXCL9, FYN, IFITM1, IFNA6, IFNGR1, IL17D, IL17RB, IL18, KIR2DL4, MMP13, RAC1, TAP1, TGFBR1, TNFRSF18, TNFSF4
Column: Table_1.xlsx-Sheet1-CD4
Caption: molecular signature database. The detailed lists of the gene sets are shown in the **Supplementary Table 1**  Click here for additional data file

Genes (22): AGTR1, APLN, BMP8B, CCL18, CCR7, CCRL2, CRTAM, CXCL5, EIF2AK2, F12, F7, IFI27, IFNA7, IL17F, IL17RC, KLRC1, RAC2, TGFBR2, TNFRSF19, TNFSF8, TYK2, ZAP70
Column: Table_1.xlsx-Sheet1-CD8A
Caption: molecular signature database. The detailed lists of the gene sets are shown in the **Supplementary Table 1**  Click here for additional data file

Genes (22): AGTR2, AREG, CCL19, CFI, CMKLR1, CTSS, CXCL11, EDN1, GDF1, IFNA8, IFNG, IL13RA1, IL17RD, IL18, IRF9, KLRC2, LCP2, RAC3, RSAD2, TGFBR3, TNFRSF1A, TNFSF9
Column: Table_1.xlsx-Sheet1-CD8B
Caption: molecular signature database. The detailed lists of the gene sets are shown in the **Supplementary Table 1**  Click here for additional data file

Genes (20): AMHR2, ARTN, CCL2, CD3G, CD40, CX3CR1, CXCL6, GDF10, IFNB1, IL17RE, IL19, KLRC3, LAT, LGMN, MMP2, MX2, OASL, PPP3CA, TLR2, TNFRSF1B
Column: Table_1.xlsx-Sheet1-CD74
Caption: molecular signature database. The detailed lists of the gene sets are shown in the **Supplementary Table 1**  Click here for additional data file

Genes (20): ANGPT1, AVP, C3, CCL20, CD86, CXCL1, CXCL9, CXCR3, EIF2AK2, GDF11, IFNE, IFNGR2, IL18R1, IL1A, IRF1, ITK, KLRD1, PLG, PPP3CB, TNFRSF21
Column: Table_1.xlsx-Sheet1-CREB1
Caption: molecular signature database. The detailed lists of the gene sets are shown in the **Supplementary Table 1**  Click here for additional data file

Genes (20): ANGPT4, AZU1, C1QA, CCL21, CXCL12, CXCR4, F9, GDF15, IFIT2, IFNG, IL10, IL10RB, IL18RAP, IL1B, IL6, OAS3, PPP3CC, PTPN6, TEC, TNFRSF25
Column: Table_1.xlsx-Sheet1-CTSB
Caption: molecular signature database. The detailed lists of the gene sets are shown in the **Supplementary Table 1**  Click here for additional data file

Genes (20): ANGPTL1, BDNF, CASP1, CCL22, CTSO, CXCL10, CXCL13, CXCR5, GDF2, IFNK, IL1B, IL1R1, IL38, IL6, NCK1, PPP3R1, PTPN11, TNFRSF4, TNFSF10, UBE2N
Column: Table_1.xlsx-Sheet1-CTSE
Caption: molecular signature database. The detailed lists of the gene sets are shown in the **Supplementary Table 1**  Click here for additional data file

Genes (19): ANGPTL2, BCL10, BMP1, CCL23, CXCL2, CXCR6, GDF3, GZMA, ICAM1, IFNW1, IL1R2, IL1RN, IRF9, NCK2, PPP3R2, TAP1, TLR2, TMPRSS6, TNFRSF6B
Column: Table_1.xlsx-Sheet1-CTSS
Caption: molecular signature database. The detailed lists of the gene sets are shown in the **Supplementary Table 1**  Click here for additional data file

Genes (19): ADAM9, ANGPTL3, BMP10, CCL24, CD4, CHP2, CXCL10, CYSLTR1, GDF5, ICAM2, IL1R1, IL1RAP, IL2, IL3RA, MMP9, PF4, SP110, TNFRSF8, VAV3
Column: Table_1.xlsx-Sheet1-FCER1G
Caption: molecular signature database. The detailed lists of the gene sets are shown in the **Supplementary Table 1**  Click here for additional data file

Genes (19): ANGPTL4, BMP15, CALM3, CCL25, CD69, CYSLTR2, DDX60, GDF6, IFI44, IFNAR1, IL20, IL33R, ITGAL, LCK, NFAT5, PROZ, TNFRSF9, VAV1, XCL1
Column: Table_1.xlsx-Sheet1-FCGRT
Caption: molecular signature database. The detailed lists of the gene sets are shown in the **Supplementary Table 1**  Click here for additional data file

Genes (18): ANGPTL6, BMP2, BST2, C1QC, CCL26, CXCL3, EDNRA, GDF7, ICAM1, IL21, IL36R, ITGB2, MMP1, NCK1, NFATC1, TNFRSF1A, UBE2L6, VAV2
Column: Table_1.xlsx-Sheet1-PDIA3
Caption: molecular signature database. The detailed lists of the gene sets are shown in the **Supplementary Table 1**  Click here for additional data file

Genes (18): APLNR, BMP3, C2, CCL27, CCRL2, CFB, DEFB103A, EDNRB, GDF9, GRAP2, IL20RA, IL22, MYD88, NFATC2, PTK2B, TIMP1, USP18, XAF1
Column: Table_1.xlsx-Sheet1-HFE
Caption: molecular signature database. The detailed lists of the gene sets are shown in the **Supplementary Table 1**  Click here for additional data file

Genes (18): ACVR1B, AQP9, AR, BMP1, BMP4, CCL13, CCL28, DPP4, FPR1, GDNF, GRB2, HLA-A, IL20RB, IL23A, NFATC3, PSMB8, SP110, VAV3
Column: Table_1.xlsx-Sheet1-HLA-A
Caption: molecular signature database. The detailed lists of the gene sets are shown in the **Supplementary Table 1**  Click here for additional data file

Genes (18): AVPR1A, BMP5, CCL1, CCL3, CSF3R, EREG, FPR2, IFIH1, IL21R, IL24, INHA, ITGB2, KLK1, NFATC4, OASL, PAK1, VAV1, VWF
Column: Table_1.xlsx-Sheet1-HLA-B
Caption: molecular signature database. The detailed lists of the gene sets are shown in the **Supplementary Table 1**  Click here for additional data file

Genes (18): AVPR1B, BMP6, BST2, C3AR1, CCL3L3, DEFB1, FGA, GPR17, HLA-DQA1, HRAS, IL22RA1, IL25, INHBA, ITGB3, KLKB1, PAK2, PSMB8, VAV2
Column: Table_1.xlsx-Sheet1-HLA-C
Caption: molecular signature database. The detailed lists of the gene sets are shown in the **Supplementary Table 1**  Click here for additional data file

Genes (18): AVPR2, BMP7, CCL4, CCL8, CD1D, CD59, F11, GNA15, GPR32, IFI44L, IL22RA2, IL26, INHBB, KRAS, LGALS3BP, PAK3, RAC1, REG1A
Column: Table_1.xlsx-Sheet1-HLA-DMA
Caption: molecular signature database. The detailed lists of the gene sets are shown in the **Supplementary Table 1**  Click here for additional data file

Genes (18): ADAR, BMP8A, BMPR1A, CCL4L2, CD80, CMKLR1, CR2, CXCL1, ELANE, GPR33, IFITM3, IL23R, IL27, INHBC, NRAS, PAK4, RAC2, THBD
Column: Table_1.xlsx-Sheet1-HLA-DMB
Caption: molecular signature database. The detailed lists of the gene sets are shown in the **Supplementary Table 1**  Click here for additional data file

Genes (18): A2M, BMP8B, BMPR1B, CCL5, DDX60, DEFB103B, FOS, FURIN, HLA-DRA, IL27RA, IL3, INHBE, ISG20, LTB4R, MMP15, PAK6, PTGER4, RAC3
Column: Table_1.xlsx-Sheet1-HLA-DOA
Caption: molecular signature database. The detailed lists of the gene sets are shown in the **Supplementary Table 1**  Click here for additional data file

Genes (18): BMPR2, BTC, CCL7, CSF2RA, DEFA3, GBP2, IL2RA, IL31, JUN, LAP3, LEFTY1, LGALS3BP, LIF, LTB4R2, MMP11, PAK1, RHOA, THY1
Column: Table_1.xlsx-Sheet1-HLA-DOB
Caption: molecular signature database. The detailed lists of the gene sets are shown in the **Supplementary Table 1**  Click here for additional data file

Genes (18): BRD8, C3, CARD11, CCL8, CDC42, DEFA1, F8, GBP4, IL15, IL15RA, IL2RB, IL32, IRF1, LEFTY2, MAP2K1, PLAUR, SPOCK2, TLR1
Column: Table_1.xlsx-Sheet1-HLA-DPA1
Caption: molecular signature database. The detailed lists of the gene sets are shown in the **Supplementary Table 1**  Click here for additional data file

Genes (18): BCL10, C3AR1, C5, CKLF, F10, HLA-G, IL2RG, IL33, IRF8, IRF9, LGMN, MAP2K2, NAMPT, NODAL, PLSCR1, PLXNA1, PPP3CA, TMSB10
Column: Table_1.xlsx-Sheet1-HLA-DPB1
Caption: molecular signature database. The detailed lists of the gene sets are shown in the **Supplementary Table 1**  Click here for additional data file

Genes (17): C5AR1, CALCA, CMA1, CTSB, DEFA6, HLA-DMB, HPN, IL31RA, IL34, MALT1, MAPK1, OPRK1, PDGFC, PLXNA2, PPP3CB, PSMB9, TGFB1
Column: Table_1.xlsx-Sheet1-HLA-DQA1
Caption: molecular signature database. The detailed lists of the gene sets are shown in the **Supplementary Table 1**  Click here for additional data file

Genes (18): CALCB, CALCR, CHUK, CTSB, CTSG, DEFA5, HAX1, HERC6, IL3RA, IL4, IL7, ITGB8, MAPK3, PLXNA3, PML, PPP3CC, SERPINA1, TGFB2
Column: Table_1.xlsx-Sheet1-HLA-DQA2
Caption: molecular signature database. The detailed lists of the gene sets are shown in the **Supplementary Table 1**  Click here for additional data file

Genes (18): BAK1, CALCRL, CAMP, CTSO, CX3CL1, DEFA4, IFIH1, IKBKB, IL4, IL4R, IL5, MBL2, PLXNA4, PPP3R1, PTAFR, SAMD9, TGFB3, TNF
Column: Table_1.xlsx-Sheet1-HLA-DQB1
Caption: molecular signature database. The detailed lists of the gene sets are shown in the **Supplementary Table 1**  Click here for additional data file

Genes (17): ADM, CAT, CCR1, CD40LG, CMPK2, CSF2, CXCL1, EBI3, F13B, IKBKG, IL5RA, IL6, LCN2, PLXNB1, PPP3R2, TNF, UBE2L6
Column: Table_1.xlsx-Sheet1-HLA-DRA
Caption: molecular signature database. The detailed lists of the gene sets are shown in the **Supplementary Table 1**  Click here for additional data file

Genes (17): CBLB, CCK, CCR10, CD247, CHP2, CXCL10, IFI27, IFITM3, IFNG, IL6R, IL6ST, INHBE, LCN1, NFKB1, PLAUR, PLXNB2, TIMP1
Column: Table_1.xlsx-Sheet1-HLA-DRB1
Caption: molecular signature database. The detailed lists of the gene sets are shown in the **Supplementary Table 1**  Click here for additional data file

Genes (17): ADAR, CCL1, CCR3, COLEC10, CRLF2, CTSV, CXCL11, IL2, IL7, IL7R, NCR2, NFAT5, NFKB1, PDP1, PLXNB3, RELA, RTP4
Column: Table_1.xlsx-Sheet1-HLA-DRB5
Caption: molecular signature database. The detailed lists of the gene sets are shown in the **Supplementary Table 1**  Click here for additional data file

Genes (17): BPI, C4BPB, CCL11, CCR4, CXCL12, HLA-DMA, IL9, IL9R, INHBA, LY6E, MMP8, NFATC1, NFKBIA, PLXNC1, STAT2, TNFRSF1B, TYROBP
Column: Table_1.xlsx-Sheet1-HLA-E
Caption: molecular signature database. The detailed lists of the gene sets are shown in the **Supplementary Table 1**  Click here for additional data file

Genes (16): A2M, CCL13, CCR5, CD14, CXCL13, LCK, NFATC2, NFKBIB, OSM, PLEK, PLXND1, S100A9, SAMD9L, STAT1, STAT2, TXLNA
Column: Table_1.xlsx-Sheet1-HLA-F
Caption: molecular signature database. The detailed lists of the gene sets are shown in the **Supplementary Table 1**  Click here for additional data file

Genes (15): CCL14, CCR6, CXCL14, CXCL9, FCGR3A, GP9, IRF4, LY6E, MMP10, NFATC3, NFKBIE, PTAFR, PTPN1, S100A8, TNFSF10
Column: Table_1.xlsx-Sheet1-HLA-G
Caption: molecular signature database. The detailed lists of the gene sets are shown in the **Supplementary Table 1**  Click here for additional data file

Genes (15): CCL15, CCR7, CD81, CXCL16, DCD, FCGR3B, IFITM2, IL10RA, MASP2, NFATC4, PLAUR, PTPN2, ROBO1, SRGN, TNFSF15
Column: Table_1.xlsx-Sheet1-MR1
Caption: molecular signature database. The detailed lists of the gene sets are shown in the **Supplementary Table 1**  Click here for additional data file

Genes (15): C3, CCL16, CCR8, CD19, CXCL17, FGG, HELZ2, IFNGR2, IL1B, INHBA, LCN6, NCR1, PLA2G4A, ROBO2, SOS1
Column: Table_1.xlsx-Sheet1-HSPA1A
Caption: molecular signature database. The detailed lists of the gene sets are shown in the **Supplementary Table 1**  Click here for additional data file

Genes (15): ADGRE1, C8A, CCL17, CCR9, CR2, CSF1, CXCL11, CXCL2, F2, NCR3, ROBO3, S100A12, SOS2, TLR3, TRIM21
Column: Table_1.xlsx-Sheet1-HSPA1B
Caption: molecular signature database. The detailed lists of the gene sets are shown in the **Supplementary Table 1**  Click here for additional data file

Genes (15): CASP4, CCL18, CCRL2, CXCL3, FCER1G, HRAS, HTN3, IL12B, IL18R1, PIK3R5, PLAU, RXFP3, TRIM21, USP18, ZAP70
Column: Table_1.xlsx-Sheet1-HSPA1L
Caption: molecular signature database. The detailed lists of the gene sets are shown in the **Supplementary Table 1**  Click here for additional data file

Genes (15): ADAM9, CCL19, CD247, CD40, CD74, CSF1, CXCL5, KRAS, LCN8, PARP14, PIK3R1, PTGS2, STX4, TNF, XCR1
Column: Table_1.xlsx-Sheet1-HSPA2
Caption: molecular signature database. The detailed lists of the gene sets are shown in the **Supplementary Table 1**  Click here for additional data file

Genes (13): CCL2, CCR10, CD40, CMKLR1, CTSC, CXCL6, EPSTI1, GSN, NRAS, PF4, PIK3R2, TRIM26, ZAP70
Column: Table_1.xlsx-Sheet1-HSPA4
Caption: molecular signature database. The detailed lists of the gene sets are shown in the **Supplementary Table 1**  Click here for additional data file

Genes (14): C1S, CAPN2, CCL20, CELA1, CNTFR, CXCL13, CXCL9, FOS, PARP12, PIK3R3, SYK, TNFRSF9, TRAF2, USP15
Column: Table_1.xlsx-Sheet1-HSPA5
Caption: molecular signature database. The detailed lists of the gene sets are shown in the **Supplementary Table 1**  Click here for additional data file

Genes (14): B2M, CCL21, CCN1, CR1, CRHR1, DEFB106A, JUN, LCP2, LTBR, LYN, NMI, PIK3CA, PLAT, RIGI
Column: Table_1.xlsx-Sheet1-HSPA6
Caption: molecular signature database. The detailed lists of the gene sets are shown in the **Supplementary Table 1**  Click here for additional data file

Genes (14): ACVR2A, BCL3, CARD11, CCL22, CRHR2, DEFA1, DUSP6, FAS, FN1, IL15, LAT, PENK, PIK3CB, RNF31
Column: Table_1.xlsx-Sheet1-HSPA8
Caption: molecular signature database. The detailed lists of the gene sets are shown in the **Supplementary Table 1**  Click here for additional data file

Genes (14): BCL10, CCL23, CRIM1, CTSH, DEFA3, HLA-C, IL17RA, LDLR, LTB, MMP12, NLRC5, PIK3CD, PLCG1, SERPINB2
Column: Table_1.xlsx-Sheet1-HSP90AA1
Caption: molecular signature database. The detailed lists of the gene sets are shown in the **Supplementary Table 1**  Click here for additional data file

Genes (14): BDKRB1, CASP1, CCL24, CRLF1, CXCL10, DEFA5, GPD2, IFNGR1, LEAP2, MALT1, NMI, OLR1, PIK3CG, PLCG2
Column: Table_1.xlsx-Sheet1-HSP90AB1
Caption: molecular signature database. The detailed lists of the gene sets are shown in the **Supplementary Table 1**  Click here for additional data file

Genes (14): AKT3, CCL25, CCR5, CFH, CHUK, CRLF2, DEFB1, HRH1, IDO1, IL9R, SFTPD, SH3BP2, SPARC, TRIM14
Column: Table_1.xlsx-Sheet1-ICAM1
Caption: molecular signature database. The detailed lists of the gene sets are shown in the **Supplementary Table 1**  Click here for additional data file

Genes (14): AKT1, CCL26, CD40LG, CRLF3, DEFB103A, F3, FN1, IKBKB, LCN9, PIK3CA, PSMB10, RGN, STAM2, TDRD7
Column: Table_1.xlsx-Sheet1-IFNA1
Caption: molecular signature database. The detailed lists of the gene sets are shown in the **Supplementary Table 1**  Click here for additional data file

Genes (14): AKT2, BST2, C8B, CCL27, CD36, CSF1R, CXCL11, DEFB104A, DHX58, HLA-DOA, IKBKG, PIK3CB, PTGDS, TNFRSF12A
Column: Table_1.xlsx-Sheet1-IFNA2
Caption: molecular signature database. The detailed lists of the gene sets are shown in the **Supplementary Table 1**  Click here for additional data file

Genes (14): CA2, CCL28, CSF2RA, EDN1, GLMN, GSK3B, ITGB7, LAMP2, NFKB1, PARP9, PIK3CD, PTGIR, STAT2, TMSB4X
Column: Table_1.xlsx-Sheet1-IFNA4
Caption: molecular signature database. The detailed lists of the gene sets are shown in the **Supplementary Table 1**  Click here for additional data file

Genes (14): C9, CCL3, CD55, CSF2RB, EDN2, HMOX1, IL6, INPP5D, PGLYRP1, PIK3CG, PNPT1, PSMB9, RELA, SAMHD1
Column: Table_1.xlsx-Sheet1-IFNA5
Caption: molecular signature database. The detailed lists of the gene sets are shown in the **Supplementary Table 1**  Click here for additional data file

Genes (14): APOBEC3G, CALCRL, CCL3L3, CD22, CSF3R, EDN3, HERC6, HLA-E, LEPR, NFKBIA, PIK3R5, PROS1, TRIM25, ZC3HAV1
Column: Table_1.xlsx-Sheet1-IFNA6
Caption: molecular signature database. The detailed lists of the gene sets are shown in the **Supplementary Table 1**  Click here for additional data file

Genes (14): CBL, CCL4, CD2, CD72, CLU, CMPK2, CSF3, CX3CR1, FCN1, FGF10, NFKBIB, PIK3R1, PSME1, TMSB15A
Column: Table_1.xlsx-Sheet1-IFNA7
Caption: molecular signature database. The detailed lists of the gene sets are shown in the **Supplementary Table 1**  Click here for additional data file

Genes (14): CCL4L2, CCL5, CD9, CXCR3, F2RL2, FGF2, GPR132, GZMK, NFKBIE, PIK3R2, PTPN6, S100B, SAMD9L, WARS1
Column: Table_1.xlsx-Sheet1-IFNA8
Caption: molecular signature database. The detailed lists of the gene sets are shown in the **Supplementary Table 1**  Click here for additional data file

Genes (14): CCL5, CD28, CD9, CXCL3, CXCR4, EPSTI1, FAS, HTN3, IL4R, LILRB3, PDGFB, PIK3R3, RTP4, S100A13
Column: Table_1.xlsx-Sheet1-IFNA10
Caption: molecular signature database. The detailed lists of the gene sets are shown in the **Supplementary Table 1**  Click here for additional data file

Genes (14): CCL7, CFH, CLU, CXCR5, FASLG, FCGR2B, FYN, ICOS, LECT2, NLRP3, PTPN2, S100A6, TGFB1, UBA7
Column: Table_1.xlsx-Sheet1-IFNA13
Caption: molecular signature database. The detailed lists of the gene sets are shown in the **Supplementary Table 1**  Click here for additional data file

Genes (14): CASP10, CCL8, CD40LG, CXCR6, DEFB119, IL15RA, MAP3K8, PARP14, PF4, PREP, PSME2, RASGRP3, SHC2, TLR6
Column: Table_1.xlsx-Sheet1-IFNA14
Caption: molecular signature database. The detailed lists of the gene sets are shown in the **Supplementary Table 1**  Click here for additional data file

Genes (14): ADORA2B, B2M, CD320, CYSLTR1, DEFB107A, ITGA4, LRP1, LTA4H, PF4, PF4V1, PIK3R5, PLCG2, SHC4, TNFAIP2
Column: Table_1.xlsx-Sheet1-IFNA16
Caption: molecular signature database. The detailed lists of the gene sets are shown in the **Supplementary Table 1**  Click here for additional data file

Genes (14): CD38, CD40LG, CTSD, CYSLTR2, DEFB105A, GCH1, GP9, IFITM2, PIK3R1, PLAU, PRKCB, SHC3, TGFB2, TRIM5
Column: Table_1.xlsx-Sheet1-IFNA17
Caption: molecular signature database. The detailed lists of the gene sets are shown in the **Supplementary Table 1**  Click here for additional data file

Genes (14): C1S, CD70, CD79A, DUSP14, EDNRA, IFITM1, JUN, OLR1, PIK3R2, PLSCR1, PPBP, S100A9, SERPIND1, SHC1
Column: Table_1.xlsx-Sheet1-IFNA21
Caption: molecular signature database. The detailed lists of the gene sets are shown in the **Supplementary Table 1**  Click here for additional data file

Genes (12): ADA2, CTSK, DEFB129, EDNRB, GRB2, INHBB, LAP3, PIK3R3, PROK2, PTGER2, SOCS1, WAS
Column: Table_1.xlsx-Sheet1-IFNG
Caption: molecular signature database. The detailed lists of the gene sets are shown in the **Supplementary Table 1**  Click here for additional data file

Genes (13): ACVRL1, BRPF3, CASP1, CER1, CSF3R, DEFB127, EGFR, ELANE, GDA, LAMP3, PIK3CA, RNASE2, SOS1
Column: Table_1.xlsx-Sheet1-KIR2DL1
Caption: molecular signature database. The detailed lists of the gene sets are shown in the **Supplementary Table 1**  Click here for additional data file

Genes (13): CASP9, CGA, ENG, GBP4, ICAM1, MYC, PIK3CB, PIM1, PLAT, S100P, SAA1, SOS2, SPI1
Column: Table_1.xlsx-Sheet1-KIR2DL3
Caption: molecular signature database. The detailed lists of the gene sets are shown in the **Supplementary Table 1**  Click here for additional data file

Genes (13): APOC1, CDA, CGB1, EPOR, HRAS, MAP3K7, NCOA7, PIK3CD, RELA, S100A7, SAA2, TNFRSF21, WARS1
Column: Table_1.xlsx-Sheet1-KIR2DL4
Caption: molecular signature database. The detailed lists of the gene sets are shown in the **Supplementary Table 1**  Click here for additional data file

Genes (13): CGB2, CRIP2, DEFB104A, ESR1, IL15, KRAS, MT3, PIK3CG, PIK3R5, PSME1, SBDS, TMEM140, TNFAIP6
Column: Table_1.xlsx-Sheet1-KIR3DL1
Caption: molecular signature database. The detailed lists of the gene sets are shown in the **Supplementary Table 1**  Click here for additional data file

Genes (13): AKT3, CASP7, CD74, CGB5, CTSS, DEFB126, ESR2, GRB2, IL7R, ISG20, KLK8, NRAS, SEMA3A
Column: Table_1.xlsx-Sheet1-KIR3DL2
Caption: molecular signature database. The detailed lists of the gene sets are shown in the **Supplementary Table 1**  Click here for additional data file

Genes (13): AKT1, ARAF, CD47, CGB7, DEFB106B, ESRRA, GMPR, IL18, IRF1, IRF2, PRSS36, SEMA3B, SERPINC1
Column: Table_1.xlsx-Sheet1-KLRC1
Caption: molecular signature database. The detailed lists of the gene sets are shown in the **Supplementary Table 1**  Click here for additional data file

Genes (13): AKT2, ANXA1, BRAF, CGB8, DEFB104B, DNTT, ESRRB, GABBR1, PFN1, PRF1, PSMA3, SEMA3C, TRIM14
Column: Table_1.xlsx-Sheet1-KLRC2
Caption: molecular signature database. The detailed lists of the gene sets are shown in the **Supplementary Table 1**  Click here for additional data file

Genes (13): CD82, CHGA, CSF2, DEFB107B, ESRRG, FCGR1A, GZMB, IL12RB1, ITIH1, MAP3K8, PROCR, RAF1, SEMA3D
Column: Table_1.xlsx-Sheet1-KLRC3
Caption: molecular signature database. The detailed lists of the gene sets are shown in the **Supplementary Table 1**  Click here for additional data file

Genes (12): CHGB, FGFR1, IL2RA, IL7, LCP2, MAP3K14, MICA, PGLYRP3, PRSS23, RNF4, SEMA3E, TNFSF9
Column: Table_1.xlsx-Sheet1-KLRD1
Caption: molecular signature database. The detailed lists of the gene sets are shown in the **Supplementary Table 1**  Click here for additional data file

Genes (13): CKLF, FBN1, FGFR2, IFI30, MICB, NMUR1, PDCD1, PGLYRP2, PTPN11, SEMA3F, SOCS1, SOCS3, ZEB1
Column: Table_1.xlsx-Sheet1-LTA
Caption: molecular signature database. The detailed lists of the gene sets are shown in the **Supplementary Table 1**  Click here for additional data file

Genes (13): CASP5, CDKN2A, CLCF1, CTLA4, FGFR3, IL12RB1, IL2RB, IRF2, JAK2, MST1, S100A10, SEMA3G, ULBP3
Column: Table_1.xlsx-Sheet1-CIITA
Caption: molecular signature database. The detailed lists of the gene sets are shown in the **Supplementary Table 1**  Click here for additional data file

Genes (13): CCR1, CLEC11A, CSF1, F3, FGFR4, HLA-DMA, IRF1, PTPN6, S100A2, SEMA4A, STAT4, TLR1, ULBP2
Column: Table_1.xlsx-Sheet1-MICA
Caption: molecular signature database. The detailed lists of the gene sets are shown in the **Supplementary Table 1**  Click here for additional data file

Genes (13): CBLC, CD7, CMA1, CNTFR, CPQ, DEFB125, FGFRL1, IL15, KLF7, LPAR1, PARP12, SEMA4B, ULBP1
Column: Table_1.xlsx-Sheet1-MICB
Caption: molecular signature database. The detailed lists of the gene sets are shown in the **Supplementary Table 1**  Click here for additional data file

Genes (13): CBL, CDK5R1, CMTM1, CNP, CTSE, DEFB123, FLT1, HLA-DOB, IRAK2, KLRK1, PLA2G2A, SEMA4C, TNFAIP6
Column: Table_1.xlsx-Sheet1-NFYA
Caption: molecular signature database. The detailed lists of the gene sets are shown in the **Supplementary Table 1**  Click here for additional data file

Genes (13): ATOX1, CBLB, CD8A, CMTM2, CXCL9, DEFB105B, FLT3, HCST, ITGB3, RIPK2, SEMA4D, TENT5A, TRIM26
Column: Table_1.xlsx-Sheet1-NFYB
Caption: molecular signature database. The detailed lists of the gene sets are shown in the **Supplementary Table 1**  Click here for additional data file

Genes (13): CAPN5, CD44, CD48, CMTM3, DEFB132, FLT4, ICAM1, IL2, IL4R, MMP14, PIK3CA, SEMA4F, VCAM1
Column: Table_1.xlsx-Sheet1-NFYC
Caption: molecular signature database. The detailed lists of the gene sets are shown in the **Supplementary Table 1**  Click here for additional data file

Genes (13): CCL4, CD244, CD274, CMTM4, CMTR1, CSRP1, FPR1, IL4, IL7, LCN12, P2RX7, SEMA4G, TMPRSS6
Column: Table_1.xlsx-Sheet1-LGMN
Caption: molecular signature database. The detailed lists of the gene sets are shown in the **Supplementary Table 1**  Click here for additional data file

Genes (13): CD47, CIITA, CMTM5, CPM, CXCL11, FPR2, GZMB, IL5, KLKB1, PGLYRP4, PPP3CA, SEMA5A, SLC11A2
Column: Table_1.xlsx-Sheet1-PSMB8
Caption: molecular signature database. The detailed lists of the gene sets are shown in the **Supplementary Table 1**  Click here for additional data file

Genes (13): CCL7, CMTM6, CSF1, FSHR, IL10, LPAR6, MSRB2, NAMPT, PPP3CB, RCE1, S100A11, SELL, SEMA5B
Column: Table_1.xlsx-Sheet1-PSMC1
Caption: molecular signature database. The detailed lists of the gene sets are shown in the **Supplementary Table 1**  Click here for additional data file

Genes (13): CALM1, CMTM7, GALR2, IFNG, IL11, LTB, MOV10, P2RY2, PPP3CC, S100A5, SELP, SEMA6A, TFPI2
Column: Table_1.xlsx-Sheet1-PSMC2
Caption: molecular signature database. The detailed lists of the gene sets are shown in the **Supplementary Table 1**  Click here for additional data file

Genes (13): ABCA1, CASP8, CMTM8, CSF2, DOCK9, GALR3, GPR18, IL17RB, MMP3, PPP3R1, S100A3, SEMA6B, STAB1
Column: Table_1.xlsx-Sheet1-PSMC3
Caption: molecular signature database. The detailed lists of the gene sets are shown in the **Supplementary Table 1**  Click here for additional data file

Genes (13): CD36, CNTF, FFAR2, FPR1, GCGR, IL2RA, KYNU, MEP1A, PPP3R2, S100A1, SEMA6C, TNF, TXNIP
Column: Table_1.xlsx-Sheet1-PSMC4
Caption: molecular signature database. The detailed lists of the gene sets are shown in the **Supplementary Table 1**  Click here for additional data file

Genes (12): CDK4, CHP2, CORT, DEFB128, GHR, GP1BA, HELZ2, NLRP3, PROK2, RASGRP1, SEMA6D, SLC25A28
Column: Table_1.xlsx-Sheet1-PSMC5
Caption: molecular signature database. The detailed lists of the gene sets are shown in the **Supplementary Table 1**  Click here for additional data file

Genes (12): APOA1, CCND3, CRH, DEFB108B, GHRHR, GNAI3, NFAT5, PSME2, RASGRP1, SELL, SEMA7A, USP14
Column: Table_1.xlsx-Sheet1-PSMC6
Caption: molecular signature database. The detailed lists of the gene sets are shown in the **Supplementary Table 1**  Click here for additional data file

Genes (12): CSF1, EIF3A, GHSR, HTN1, LCP2, NFATC1, PDK1, SERPINA1, SERPING1, SLIT1, TACR1, TRAFD1
Column: Table_1.xlsx-Sheet1-PSMD1
Caption: molecular signature database. The detailed lists of the gene sets are shown in the **Supplementary Table 1**  Click here for additional data file

Genes (12): BATF2, CCL5, CSF2, GIPR, GP1BA, LMBR1L, NFATC2, PLCG1, SIT1, SLC7A1, SLIT2, TF
Column: Table_1.xlsx-Sheet1-PSMD2
Caption: molecular signature database. The detailed lists of the gene sets are shown in the **Supplementary Table 1**  Click here for additional data file

Paper: PMC8359015 (part 1 of 2)
